Source: Rummagene, which extracts columns of genes from supplementary tables. Genes are given as human symbols even where the study used another organism, and not in the table's order.

Genes (6): DCST1, SOFU1, SPACA6, IZUMO1, DCST2, TMEM95
Column: toxics-13-00605.nxml-Table_2-Official_Symbol

Paper: PMC12298576
